Paper: PMC10293253
Source: Rummagene, which extracts columns of genes from supplementary tables. Genes are given as human symbols even where the study used another organism, and not in the table's order.

Column: 41598_2023_36212_MOESM1_ESM.docx-1-Day_0_parasitemia; 41598_2023_36212_MOESM1_ESM.docx-1-Day_0_pfHRP2; 41598_2023_36212_MOESM1_ESM.docx-2-Cytokine
Caption: in adults14,15 at admission or within the first 2 ICU days (see Supplementary Table **S1**)  Supplementary Information
Genes (6): IL4, IL2, IL1A, MIF, IL10, TNF
